Source: Rummagene, which extracts columns of genes from supplementary tables. Genes are given as human symbols even where the study used another organism, and not in the table's order.

Genes (11): CREB3L2, ADRA1B, AGTR1, RYR2, CAMK2A, GNAQ, PPP1CA, CALM3, PLCB3, PRKCA, PPP2CA
Column: 41598_2017_Article_712.nxml--Variables
Caption: gene was collapsed with multiple rare and common variants using the WSS method. Table **4**  The coefficients estimated by the QIF and pQIF methodsInterceptAgeGenderSmokingAGTR1ADRA1BGNAQPLCB3PRKCAPPP1CACAMK2ACALM3RYR2PPP2CACREB3L2

Paper: PMC5429681
